Source: Rummagene, which extracts columns of genes from supplementary tables. Genes are given as human symbols even where the study used another organism, and not in the table's order.

Genes (781): DLL1, RYR1, THBS1, DENND1B, CBX2, LRFN3, RREB1, DTX3L, GPR157, KIF5C, DHRS2, DSC3, IGF2BP3, KLLN, DAPK1, PALLD, CHST3, LMCD1, TBC1D8, PIK3R5, EPN2, SLC27A2, PLS3, GADD45G, PGBD1, IL16, TMEM71, OSCP1, LAX1, FRY, PGAP1, CABLES1, SLAMF7, SOCS3, CD27, PGM2L1, LAIR2, ACOT11, ASB9, PLCH2, PLP2, TLR2, LPIN1, ALOX5AP, GAMT, SMIM10L2A, RAMP1, DGKI, STAT4, CHN1, JAKMIP1, GPR132, CCL20, PROS1, IGFLR1, MTSS1, CD109, CTSB, ARHGAP25, UCHL1, IRF5, ICA1, ATF3, MYO1G, FADS1, EPHX2, CDK18, SIRT1, GPR174, CCN6, CA8, KLHL13, LPAR6, KCNN4, CBX8, FRAT1, CCDC141, ARID5B, SEMA4A, SUSD6, TAGLN3, GNA15, ZBED2, RAB27B, CAPN5, IL24, ADD3, TMEM158, H2AJ, ADD2, DENND3, TMEM131L, ITGA3, IL1RN, FBXO15, MUC1, PLXND1, NEURL1, CALCOCO1, SBF2, ARHGDIB, MAL, LCN10, CCNG2, EPOP, ALS2CL, PTGER2, SH2D5, KCNK15, TPST1, PLXNC1, RIPK2, ABCD2, TNFSF8, VDR, PTHLH, ANXA1, AHNAK, ZNF878, SRD5A3, FAM184A, NDFIP2, H2AC25, GMFG, RDX, ARHGEF3, LGALS1, BATF, GZMB, HRH1, SH3TC1, STRIP2, PBXIP1, ADARB1, PMEPA1, NCALD, PRG4, HECA, TET1, UNKL, CILK1, CAMSAP2, LGALS9, CLIC5, IFI6, UPP1, EPDR1, LSR, PARP9, OSM, NFATC2, ENTHD1, HCST, CLEC17A, ARG2, ASB2, RAB13, CPT1A, ESR2, RASGRP2, PCBP3, EMP1, IL1RAP, TMPRSS3, CYTH3, NOD2, CDKN2C, CSF1, S100A11, PLXDC1, IL4R, RUNX1, ABCG2, IFT22, SHC4, TNFRSF11A, CD276, ACVR1, HEMGN, SERPINB9, ATP2B4, DHRS9, IRF4, CREM, SLC4A8, BASP1, ZNF704, CCL27, B3GNT5, BCL2L11, IKZF3, FNDC9, OASL, SLC16A14, PIM1, LRRC32, PRKACB, AKAP5, CD200, P2RY10, LTBP4, CDKN1A, TIMP1, ZNRF3, CLIP1, ITGB7, TNIP2, FGFRL1, TXNIP, MGST2, MYB, LPCAT2, ATM, DGKH, GNPTAB, TMEM229B, C19orf38, GLT1D1, SKIL, C2CD2, SLAMF6, TNF, COL6A3, EML2, MAF, CCDC88A, TNFRSF12A, SLC35E4, CEP55, CEP68, IFIT1, CITED4, TNFSF15, IVNS1ABP, TESPA1, NTRK3, SGCB, MAML3, TMEM63A, CRIM1, KLF3, KIT, TMPRSS6, SEC61A2, SHISA2, ZBTB32, ATXN1, INSIG1, FHL3, TBC1D30, TRAT1, FYN, KRT73, APBB1IP, FOSL1, CDC42BPB, ASIC1, PIK3CG, ANKRD33B, SH3RF1, RNF19A, CD52, ANXA2, IFNG, HIC1, TSHZ2, RAB23, SMAD7, BRSK1, NPTX2, ATP10D, LYRM9, LYL1, CLIC2, RSAD2, MPZ, BCL6, CTSF, TAC1, FCMR, ZNF831, GZMH, MEF2C, PRKCH, BCAR1, FGFBP2, EOMES, EVA1C, SMIM3, CD38, CALHM6, ZPBP2, RGL4, DPYD, ME3, DRP2, FMOD, JAM2, SAMD9, MATCAP2, ROR1, NUDT10, IL4, GADD45B, OTULINL, LIPG, TCEAL9, BCAR3, KLRD1, SLC25A53, CTSL, HEG1, TAMALIN, NRIP3, FLOT1, HCFC1R1, PHEX, MAP2K6, UBE2S, CAPN2, E2F8, TP53I11, PARVG, PPP3CA, PDE4A, TYRO3, GPR171, ROM1, DRC4, ACSS1, FNBP1L, ADA2, ETV7, CCDC74B, DIXDC1, ZNRF1, PDE3B, CXCR5, DLK2, TRIM9, PRDM8, KLHL24, HACD4, CTLA4, CALHM2, CNIH2, SSTR3, DLC1, AFF3, TNFSF13B, SIRPG, TMEM123, SESN3, IL23R, RARRES2, PRR5L, FCGBP, PHKA1, CXCR3, IL10RA, TNFRSF14, RASAL1, DEPDC1, PROSER2, C10orf67, XCL1, ACSL6, NIPAL1, TOR4A, NAMPT, SIDT1, CCND1, ST6GALNAC3, B4GALT6, GCNT4, FUT7, SYT11, PCCA, LIF, ABTB3, PAQR7, TNFSF14, DYNC2I2, PPP1R16B, DCBLD1, PLAUR, NLRP3, OAS3, STK3, CD1C, TAF7L, RTKN2, IL17F, CCL3, CD96, CYSLTR1, LRRC61, PYCARD, GPR55, AFAP1L2, SARDH, CHST2, PLCD1, GNG8, HVCN1, SMTN, AFF2, KIF1A, DEPDC7, MAP7, ISG15, NPHP1, CNTNAP1, GMPR, L3MBTL3, NUDT11, VANGL1, FURIN, CD84, OSGIN1, YPEL5, DPF3, LY9, CCR4, EVI2B, IL21, ADAM19, S100A10, LRRN3, ZNF491, GPC1, ABCA7, OAF, ZBP1, FLT1, CHST15, UBASH3A, GPC3, CASS4, TPRG1, TNFRSF9, TMEM88, KIAA1671, PCDH12, FAR2, TPM2, BMF, LAIR1, CCND2, SIRPB1, NIPAL4, CARD16, STC1, RCSD1, IL12RB1, GK, TNFRSF4, ARID3B, KRT72, KIF1B, GCNT1, GALNT10, TBX21, PTPN14, ATP1B1, FAM8A1, TMEM139, C1orf162, MLLT11, ARMC9, ITPR1, TRIM47, RHOBTB2, GPA33, OTUD1, ITM2A, WNT10A, CBX4, SMAD3, DNAJC18, P2RY1, CD244, KDSR, S100A2, RNF125, TJP2, MT3, GTF2IRD1, ST3GAL5, STING1, VSIG1, HOPX, DACT3, IL1R2, POU2AF1, RAB38, PNMA1, CCL22, PRKD3, COL6A1, SPECC1, CYTH1, DSEL, CD99, DYRK3, AIM2, STAP1, VIPR1, ABCA2, SYNE1, COL5A2, SHF, ADAMTSL2, REG4, GSE1, RORA, NCS1, KCNG3, SLC35D1, RGS6, ID3, RBPJ, SGPP2, DDIT4, RESF1, NHS, NFKBIA, SPINT2, PDE7B, COL6A2, NPDC1, CIC, ERP27, SERPINE2, CDK6, TBL1X, ARID5A, JAM3, RTN2, SPON1, RASGRP4, CARD6, CAPSL, RAB7A, COL9A2, CARMIL3, MAP6D1, TTN, MAP1A, PIK3AP1, ADGRG1, ETV6, TNIP3, ARAP3, CYP2R1, UBXN10, MEGF6, ETHE1, BEX1, SLC9A9, IRAG2, CD200R1, ST3GAL1, CYSLTR2, MEST, CACNA1I, ZMYM1, MGAT5B, GUCY1A1, EPB41L4B, RORC, FBP1, CST7, SLC2A6, LTA, SLC10A3, FAM177A1, NQO1, PVR, CGAS, SPSB1, DCHS1, LOXL3, NKG7, CFAP73, METRNL, FASLG, IZUMO4, SLAMF1, UTRN, REEP2, BTBD8, KCNC4, ITGA2, PTCH1, MGAT3, TNFAIP8, LAYN, HAPLN3, GRB7, QPCT, PTGIR, PTGFRN, SIAE, SLC26A11, SLC4A2, OAS1, SNX33, TNFSF4, AK5, MANSC1, LYPD3, MAP3K6, CD274, GCNT2, APOL1, VAV3, PRSS27, GUCY1B1, PLA2G2C, MTX3, KSR1, SYP, RBM43, PTK2, IL1R1, FAM43A, CEND1, TBKBP1, PTMS, CD63, TTBK1, ACKR3, NCR3, TMEM120A, XCL2, PAQR8, HLA-DMB, TGFA, RGS16, F5, DENND4C, PTPRJ, SNN, TTC22, CD2, PDCD1, KCTD17, IL6, TMSB4X, NR4A2, MAP3K1, IL9, FLVCR2, RNASEL, CDCP1, UTS2, ARL4C, ELK3, FES, RAPGEF2, NIN, ITGAE, SLC41A2, SFN, MAK, C6orf58, MYADM, AHR, CASKIN2, IL2RA, EHD4, IL2, BCL2L1, TRIB2, KIAA1549, IL12RB2, CASP10, LGALS3, GPR87, RARG, BTLA, IL2RB, SESN1, CTTN, TNS3, FUT8, MID2, FSCN1, CYP1A1, TRIM38, FGF2, CPD, LMNA, NLGN2, GSTA4, CYRIA, DUSP10, TESC, S100A6, RIN3, SPEF2, SBNO2, FBXO32, GLS2, IGSF3, STMND1, SLC16A10, ZNF853, MAPRE2, NTRK1, FOXO4, NOTCH1, PLGRKT, RAB30, RAB37, CDYL2, ANKRD55, PFKFB3, USP18, VNN2, CISD3, MAP3K5, FRAT2, TGFB1, MYOF, CYP1B1, DOK2, TLE2, GCSAML, ABTB1, MCTP1, SIRPD, DPEP2, PTGS2, PLEKHA7, LPL, PLEK, PPFIA4, HES6, NAPSA, GALNT2, TRO, CLEC2B, PSD3, IKZF4, TCP11L2, TSPAN6, CCL4, FSD1, ZHX2, NAT14, FOSL2, TMIGD2, JUNB, LBH, ALCAM, TIPE3, FHIT, MED12L, SLC22A1, DUSP4, NR4A1, TMC8, PHLDA1, OSBPL3, NMI, TBXAS1, SPIB, GPR18, SEMA4D, BMPR2, MOB3B, DRC2, KLF7, CCDC74A, HLA-DMA, ECSCR, TBC1D4, DUSP6, PTEN
Column: mmc2.xlsx-Th17_vs_Th0_48h-Unnamed_1
Caption: and Th0 cells at 48 h and 4589 genes at 5 days (Figure 1C; **Tables S1**)  Table S1. Genes differentially modulated in Th17 vs Th0 at 48 hours, related to Figure 1

Genes (782): CNIH2, FLOT1, PDCD1, SFN, KIF1A, GPR171, NLGN2, SIRPB1, REEP2, CXCR5, KCNG3, UBXN10, SNX33, TMPRSS3, STAP1, MAF, PTGS2, TPST1, KIF1B, PGM2L1, LGALS3, PLGRKT, MYADM, PTK2, SLC4A2, RGL4, RAB38, KCNK15, BTLA, DOK2, FGFRL1, CAPSL, CAMSAP2, HLA-DMA, CEND1, CYTH1, CCL20, RDX, FHIT, IZUMO4, ACSL6, PYCARD, LPCAT2, PROSER2, NOTCH1, CLIP1, LAYN, WNT10A, ITPR1, FAM184A, FAM43A, PRR5L, HLA-DMB, GSE1, IKZF3, CCND1, OSCP1, CCR4, ALS2CL, UBE2S, GUCY1B1, IL1R2, CD99, BCL2L1, GPC1, AKAP5, ZPBP2, PRG4, BCL6, CDC42BPB, MTSS1, FGFBP2, TBKBP1, LAIR1, SBNO2, ANXA1, HEG1, SLC16A10, BEX1, CASS4, FSCN1, CTTN, ETV7, SERPINB9, MLLT11, NHS, DENND4C, GALNT10, PLCD1, DGKH, SRD5A3, PDE4A, SPON1, DENND3, TBL1X, ATF3, TRIM38, RAB7A, FLVCR2, AFAP1L2, RTN2, HCST, ATP2B4, S100A6, SERPINE2, PTGFRN, COL6A2, DAPK1, DGKI, ADARB1, MEGF6, PHKA1, MAL, BTBD8, IL12RB2, TOR4A, ZNF878, TRIM47, KIT, KCTD17, LTA, PCBP3, CYP1B1, CD276, DRP2, PROS1, CCL27, AFF3, LIPG, PAQR7, PHEX, TLE2, P2RY10, C1orf162, TAGLN3, FBXO32, DHRS2, ARID5A, KCNC4, DUSP4, ZNRF3, PTEN, GCNT1, ATM, SIRT1, RGS16, FYN, GPR157, VAV3, HEMGN, PRSS27, TNFSF4, FNDC9, FOSL2, INSIG1, PLEK, DPEP2, FGF2, ACKR3, MYO1G, DCHS1, PBXIP1, ITGAE, PIK3AP1, PTHLH, TCEAL9, CARD16, HVCN1, GPR174, TTN, ARHGEF3, TGFB1, ARG2, MAP2K6, METRNL, OASL, ID3, CALHM2, LGALS9, NKG7, NLRP3, ITGA3, TMEM131L, C10orf67, L3MBTL3, ZBED2, EML2, EPOP, CHST15, RARG, IFT22, CCL22, GZMB, LPIN1, ACVR1, PRDM8, RARRES2, RNASEL, NMI, PCCA, GADD45B, PPP1R16B, GAMT, ADD3, ISG15, IL9, RORA, ST6GALNAC3, TJP2, KIAA1671, XCL1, EPB41L4B, XCL2, SLC26A11, SEPTIN11, CLIC2, PIK3R5, GUCY1A1, CEP68, FRAT2, TET1, GMPR, QPCT, CD2, IL24, CTSF, STING1, IL2, CCL4, TMC8, POU2AF1, IFI6, TSHZ2, ZNF853, CLEC2B, PPFIA4, SBF2, ZBP1, VIPR1, KIAA1549, UTS2, ANXA2, FURIN, NCS1, CCNG2, MID2, DLK2, SIRPG, JAM3, RIN3, KCNN4, TMIGD2, FSD1, RSAD2, CBX4, KLRD1, NTRK3, MGAT5B, C6orf58, KLF3, FAM177A1, KIF5C, AIM2, ETV6, SGCB, PTGIR, VDR, ST3GAL5, MYOF, VSIG1, FES, CCDC88A, NIPAL1, MCTP1, MED12L, LAIR2, CDYL2, CDK18, CTLA4, IGSF3, PTPRJ, SESN3, CRIM1, SAMD9, GPC3, TNFRSF4, DCBLD1, CALHM6, SMTN, UPP1, FMOD, LYPD3, ARL4C, MEST, CCDC74A, LIF, CDCP1, ABCG2, FASLG, ARAP3, DLC1, P2RY1, PGAP1, CDK6, ACSS1, NRIP3, GADD45G, NFATC2, ADAM19, TNFSF13B, GNG8, CD1C, SNN, TMEM88, DRC2, DUSP6, ANKRD33B, CTSL, SH3RF1, IL12RB1, TRAT1, UNKL, KSR1, CDKN2C, FRY, MAP7, CISD3, DPF3, ADA2, TRIB2, GPR132, PLS3, RCSD1, LRFN3, PRKCH, GRB7, GPR18, RYR1, MAP3K1, P4HA2, ST3GAL1, OAS3, IL21, CD27, ITGA2, CYSLTR2, PGBD1, E2F8, NQO1, S100A10, IL16, CCN6, FBXO15, FOSL1, PTGER2, GPR55, MAK, LRRC61, USP18, ALCAM, SMIM3, APOL1, CD109, ROM1, NR4A2, LCN10, RAMP1, LGALS1, ELK3, SLC9A9, B4GALT6, VNN2, GLS2, OTULINL, SLC41A2, DYRK3, TPRG1, PLXDC1, TRO, ABCA7, EVA1C, MUC1, TBX21, ALOX5AP, SPEF2, RESF1, MOB3B, UCHL1, FOXO4, TNIP2, BMF, TMSB4X, AHR, MAML3, JAM2, TTBK1, RHOBTB2, PTMS, C19orf38, S100A11, GNA15, ACOT11, OSBPL3, DHRS9, TNFRSF14, PNMA1, ATP1B1, KLHL24, MTX3, DEPDC1, LY9, ROR1, GPA33, TRIM9, CSF1, CD63, LAX1, PPP3CA, TAC1, LMCD1, IFIT1, GCSAML, NDFIP2, BMPR2, NFKBIA, PCDH12, DYNC2I2, BCAR3, RAB23, RGS6, IL17F, ARHGAP25, TIPE3, LOXL3, RAB13, TAMALIN, ARHGDIB, FCMR, ABCD2, DEPDC7, RAPGEF2, CHST3, HES6, KLHL13, HECA, FADS1, CCDC141, GLT1D1, NR4A1, PVR, SHF, CHN1, TNFRSF9, CASKIN2, GTF2IRD1, UTRN, ZNRF1, PARP9, S100A2, DDIT4, DSC3, DPYD, EPHX2, SIDT1, NAT14, JAKMIP1, CD200R1, TXNIP, TBC1D4, IRF4, TCP11L2, PIM1, TTC22, STMND1, GK, IFNG, SLAMF1, SPECC1, PTCH1, CCDC74B, CITED4, SYNE1, RASGRP2, KDSR, SUSD6, PRKD3, LMNA, UBASH3A, RAB30, MATCAP2, TNFSF8, CXCR3, RBPJ, TMEM71, TNFSF14, BASP1, PFKFB3, MAPRE2, TPM2, ASIC1, TNIP3, NUDT11, B3GNT5, JUNB, SYP, YPEL5, STRIP2, OAS1, IL23R, VANGL1, DACT3, PMEPA1, PIK3CG, SHC4, CD96, NCR3, IRF5, CEP55, CFAP73, SLC22A1, CARMIL3, NIN, DNAJC18, RREB1, CAPN5, TAF7L, DLL1, RORC, CAPN2, MEF2C, ZMYM1, HIC1, DSEL, FLT1, ENTHD1, PLXND1, ERP27, BCL2L11, LYRM9, TMEM158, TMEM123, BCAR1, ATP10D, ABTB3, SHISA2, OAF, TIMP1, CACNA1I, ADGRG1, CBX8, PLXNC1, RAB37, ZNF704, MGST2, IL2RA, CIC, IL10RA, HACD4, ZNF831, C2CD2, MAP6D1, PDE7B, ANKRD55, EPDR1, TBXAS1, CCL3, SLAMF6, CLEC17A, RNF125, CLIC5, TGFA, APBB1IP, TNFSF15, STC1, LRRC32, CYP1A1, OTUD1, HAPLN3, KRT73, AHNAK, CHST2, SESN1, PLEKHA7, SLC16A14, NPDC1, TNS3, TESC, PHLDA1, NOD2, STAT4, FRAT1, ESR2, ETHE1, SGPP2, OSM, PARVG, CPT1A, ABTB1, CDKN1A, IGF2BP3, RASAL1, BATF, TBC1D8, DENND1B, OSGIN1, CPD, ME3, NUDT10, FHL3, ZBTB32, SPSB1, CGAS, TLR2, IL1RAP, EHD4, COL6A3, TMPRSS6, F5, AFF2, BRSK1, TMEM120A, MAP1A, SARDH, ECSCR, HRH1, CYP2R1, AK5, CD84, RUNX1, MAP3K5, GZMH, SOCS3, COL9A2, MPZ, FAM8A1, MGAT3, LBH, SLC4A8, SKIL, SLC35D1, THBS1, CD244, SEC61A2, TNFRSF11A, MANSC1, PRKACB, PLCH2, TP53I11, FAR2, MAP3K6, CASP10, CBX2, FUT7, DRC4, MT3, ARID3B, SEMA4D, TNF, TSPAN6, CYTH3, GALNT2, H2AJ, ARID5B, IL1R1, IRAG2, TESPA1, GCNT2, KLLN, TMEM63A, TMEM139, NCALD, ZHX2, GPR87, GSTA4, CCND2, HOPX, LPAR6, PLAUR, NEURL1, IL6, MYB, SLC10A3, SMAD3, RNF19A, SEMA4A, REG4, LPL, TNFRSF12A, CA8, SH3TC1, ADD2, NPTX2, DUSP10, ASB9, FNBP1L, COL5A2, CST7, CD200, ICA1, EMP1, PDE3B, COL6A1, IVNS1ABP, CD274, GNPTAB, LSR, SIRPD, NAMPT, CNTNAP1, SIAE, CTSB, SLC35E4, CILK1, HCFC1R1, ABCA2, SSTR3, ITGB7, RTKN2, NIPAL4, CYRIA, CARD6, SMAD7, STK3, CD38, TNFAIP8, ZNF491, PSD3, CALCOCO1, CABLES1, NAPSA, ITM2A, H2AC25, PLP2, PTPN14, EOMES, SLC25A53, IGFLR1, NPHP1, SLC2A6, DIXDC1, TMEM229B, RAB27B, PALLD, SPIB, TBC1D30, CREM, IL4, EVI2B, IL4R, ASB2, NTRK1, TYRO3, FUT8, IL1RN, ARMC9, LTBP4, CYSLTR1, LRRN3, ADAMTSL2, FBP1, RASGRP4, KLF7, SYT11, FCGBP, IKZF4, SLAMF7, IL2RB, RBM43, PAQR8, GMFG, KRT72, SPINT2, SLC27A2, RIPK2, EPN2, SMIM10L2A, LYL1, DTX3L, GCNT4, CD52, ATXN1, SH2D5
Column: mmc2.xlsx-Th17_vs_Th0_48h-Unnamed_7
Caption: and Th0 cells at 48 h and 4589 genes at 5 days (Figure 1C; **Tables S1**)  Table S1. Genes differentially modulated in Th17 vs Th0 at 48 hours, related to Figure 1

Genes (34): IL6, IGSF3, SLAMF7, IL17F, ALCAM, XIRP1, IL2, MT2A, SLC22A1, MFSD2A, ITGA2, PIGV, NCF2, HOPX, DGAT2, MOB3B, IFNG, RASGRP4, PLAU, GRAMD1B, GLT1D1, IL22, PIM1, HAVCR2, ETV7, MTSS1, STAT4, CCR4, C4BPB, PRR5L, ITGA1, CALD1, STAT5A, EBI3
Column: mmc4.xlsx-Sub_Th17_vs_Th17_48h-Unnamed_1; mmc4.xlsx-Sub_Th17_vs_Th17_48h-Unnamed_7
Caption: 48 h, whereas more than 800 genes were affected at 5 days (Figure 2B; **Tables S3**)  Table S3. Genes differentially modulated in inflammatory Th17 vs regulatory Th17 at 48 hours, related to Figure 2

Genes (513): MICALL2, MET, RARA, LRRN3, PTP4A3, KLF3, WWC2, ETV5, FRAT1, MAOA, EPS8, FLT4, RBM44, BCAT1, SLAMF7, CD96, CD84, SOCS2, MDFIC, TNFRSF8, SAMD3, CD80, CPVL, TTC24, PDGFA, SAMD4A, KCNN3, NECTIN1, YES1, GJA10, FNIP2, SULT1B1, SPN, BASP1, CATSPERB, RGMB, ANKRD33B, ECSCR, STX1A, SYCP2, C5, RPS6KL1, CDHR1, PBXIP1, KL, GIMAP8, CTTN, SELP, ZNF282, CACNA1I, DUSP6, STK38, IL17F, IL26, COL4A2, NLRP6, RASGRP4, PTK2, RNF157, DSE, PDE3B, GCLC, PPID, TRIB3, USP45, SLC7A11, GIMAP4, GPR174, BCL2L1, GLCCI1, UBE2E2, SLAMF1, TNFSF14, SAMD9, RRAS2, CARD16, ANXA2R, GATM, CDC42BPB, TRIM45, SLAMF6, TMEM140, DCHS1, PLEKHA7, ANKRD22, KLHL22, LIPG, AEN, CLEC2D, PLD1, LYL1, GALNT6, GSDME, HYI, AZIN2, ALDH1L2, GFI1, MFGE8, CDH1, ABCD1, F2R, WARS1, ADAM19, HYKK, NIPAL4, NEK6, ACSL6, DLL1, KIF2A, TCEA3, C3AR1, ATP2B4, CTDSPL, INSC, ICAM2, CD52, SLC25A35, LTA, TMT1A, HOPX, ABTB3, CLIP2, TRANK1, B3GALNT1, THBS1, SELPLG, FNDC10, SKIL, NRROS, ARRB1, RIBC1, SIGIRR, CXCR4, GPR84, BEST1, FGFBP2, STAMBPL1, ZBED2, SLC46A3, C3orf52, RPP30, PIK3CG, ARHGEF12, IL1A, MAK, SERP2, MTSS1, LIMS2, TUBE1, AFF2, TEF, RALGPS2, TJP3, IFNK, GAD1, MYO3B, LRRC75A, CAPN5, KIF1A, ADA2, EPAS1, DDX60, CALCB, MVB12B, ARHGAP31, NEURL3, ASB2, GLDC, CHST12, COLGALT2, SCML1, PPP3CA, AOAH, FAR2, KIF19, MMD, GAREM1, RYR1, GSTA4, REG4, PSPH, CABLES1, SLC16A2, ARHGEF10, CALCOCO1, EPHB6, QPRT, KLHL29, PPP1R14C, EBF4, FYB1, PLCD1, CHAC1, TNFRSF11A, SLC27A1, SMIM30, RFXAP, TMPRSS6, RDH10, NR1D1, SALL2, MB21D2, CMA1, TC2N, PLXDC1, ATP12A, EBI3, SLC16A6, CCRL2, XYLT1, ULBP1, GPRIN3, LYPD3, TASL, MAF, CD274, SAMD13, WIPI1, SPAG1, TSKU, SBK1, IL17A, SCNN1D, ZNF831, P2RY10, CCND2, SCML4, IFIT3, GCNT1, RGS16, MMP11, TTN, KLHL4, TCN2, TRIM2, NCF4, RASA3, CUBN, CARNS1, EPHA1, ATP8A2, C16orf54, AHNAK, NMU, NTRK2, OSBPL5, KLF2, AFF3, MIMS2, CPNE2, MRC2, LHFPL6, MCOLN2, POU2F2, EIF4EBP1, OSBPL6, IFNG, MAP2K6, TREM1, ARSA, SEC61A2, DNAJC6, LRRC8C, EEIG1, EFCAB5, CD38, DAPK1, ANTXR2, COL6A2, VIPR1, E2F2, GSAP, HUWE1, SYTL2, RPS6KA2, SIRT1, KATNAL2, ELAPOR1, CCDC6, FBP1, SESN2, TNS3, AMOT, RNASEH2B, EDA2R, COBLL1, FCGRT, THBS4, ARHGEF11, FEZ1, LPAR3, KANK2, ATL1, CDKN2C, IER5, SOX5, SLC3A2, NTRK3, GPA33, RAB15, MYO1B, CYSLTR1, COL6A1, POLR3G, CCL5, SCARF1, PPARG, DPEP2, PELI2, IL6, NCKAP1, GZMH, ADORA2B, PLAC1, PSAT1, TNFRSF21, ANO9, RAB37, TEAD4, GPR101, CTH, LYST, NUCB2, FCER2, IFIT2, PRF1, ARL11, FAM117A, GNPDA1, SYNE2, CES4A, ABCA4, SYNE1, MFSD2A, DOCK3, PDK2, SGIP1, CMSS1, CD40LG, SLC14A1, AFAP1L2, HDC, TIMP2, TESMIN, OTULINL, CSGALNACT1, GRB10, HHAT, TCF7, CFP, DMD, SLC6A9, GPT2, RNF144B, ARHGEF3, GIMAP7, KCNQ1, RASSF8, LYN, ASNS, GIPC3, SGPP2, TXNDC11, PLCL1, CD200R1, PITPNM2, PATL2, ATP1B1, SDK2, LOXL2, ZBTB32, MEAK7, CALD1, ERP27, TTYH2, VSIG1, LENG9, CTSF, PRDM8, SMIM24, DGKG, WLS, SLC9A9, ADCY1, SLC1A4, FAM171A1, MYO1F, STMN3, NAPSA, GAB2, EVI2A, FXYD7, DDX4, SOX2, LRRC56, EVI2B, SNX20, PLXND1, IFIT1, CBS, IL1R2, CERCAM, TBX21, NTNG2, GYS2, YPEL1, TNIP3, ATM, PRTFDC1, ERRFI1, ROM1, SATB1, SMARCD3, TRAF3IP2, PERP, SELL, P2RX1, OTUB2, ELL2, PLAC8, S1PR4, VNN2, ADAM8, TET1, RTP4, BATF3, JMY, CD27, SLC2A4, PDE7B, SPON1, GLT1D1, STON2, PIP5KL1, AOC2, GIMAP6, FGFR1, ASS1, SHISAL2A, SAMD9L, CDK5R1, ANK2, PLEKHB1, DHRS2, TWSG1, PRR5L, NAMPT, KLF7, SYNE3, FCMR, ZNF491, LMO7, UST, COL15A1, CTHRC1, LCK, ODF1, MYO7B, ORAI2, ZNF532, NOS3, ITGA4, CALHM2, SLC4A10, SPRED1, CYP4F22, PYHIN1, INHBE, G0S2, ROGDI, SLC26A4, CENPV, HVCN1, TNFRSF9, JDP2, CLIC4, REEP6, ORAI3, PLAAT4, SMIM10L2A, ITGAL, ANO8, CEP68, GJA3, CRABP2, CCR4, TAGLN3, P2RY1, ZNF75D, BCL2A1, S100A2, SLC2A4RG, TNFRSF10B, RASGRP2, DBP, OLAH, B4GALT4, GK, SMAD7, MOB3B, MAST4, TMSB4X, TSPAN13, PRKACB, ZNF460, DISP1, POU2AF1, RIN3, ZNF792, FBLN5, ETV4, UBQLN2, RHEBL1
Column: mmc5.xlsx-Sub_Th17_vs_Th17_5d-Unnamed_1
Caption: more than 800 genes were affected at 5 days (Figure 2B; Tables S3 and **S4**)  Table S4. Genes differentially modulated in inflammatory Th17 vs regulatory Th17 at 5 days, related to Figure 2

Genes (516): SAMD9, ADA2, CDH1, COL6A2, PIK3CG, RASGRP4, RRAS2, MFSD2A, UST, LOXL2, MTSS1, WIPI1, GARS1, ETV4, DDX4, PRTFDC1, OTUB2, CLIP2, PDE3B, BATF3, EBI3, OLAH, FCMR, DBP, ZNF491, RIBC1, C16orf54, ZNF792, TCN2, SYCP2, ADCY1, OSBPL5, ATP2B4, NEK6, AHNAK, RASA3, TBX21, EPS8, RBM44, RNASEH2B, ERRFI1, RNF157, TIMP2, MMD, CRABP2, SLC16A6, PDGFA, GSTA4, SLC4A10, HVCN1, TNFRSF8, DSE, MAOA, SLC14A1, REEP6, NAPSA, ETV5, ANK2, CLEC2D, ARHGEF3, ANO8, PPP1R14C, ERP27, FNIP2, PPARG, PLAAT4, CCRL2, TTN, WWC2, SPN, EPHA1, TNS3, ZNF532, USP45, ELL2, GJA3, DPEP2, CABLES1, CENPV, PLD1, SESN2, ULBP1, TTC24, NTNG2, ANXA2R, NRROS, GPR84, PLXND1, AFF3, SLC25A35, PRF1, TEF, ARHGEF12, GNPDA1, P2RY10, IER5, NLRP6, SMIM30, FLT4, SYTL2, TEAD4, ROM1, TNFRSF11A, CDHR1, LRRC75A, OSBPL6, COBLL1, SMIM24, EIF4EBP1, LCK, WLS, TRIM45, GAD1, CARD16, ACSL6, LYL1, WARS1, B3GALNT1, CD274, GFI1, GCLC, LRRN3, PLEKHA7, GJA10, MOB3B, IL1A, AEN, FBLN5, CDK5R1, FGFBP2, ORAI3, ADORA2B, CLIC4, CES4A, TWSG1, ASS1, CAPN5, CALCB, MIMS2, AMOT, PDK2, DGKG, COLGALT2, QPRT, TSPAN13, RPS6KL1, SATB1, TNIP3, SDK2, FCGRT, ABCD1, PSAT1, CACNA1I, RDH10, ECSCR, ARRB1, COL15A1, MVB12B, AOC2, SBK1, FEZ1, ATL1, RPS6KA2, SALL2, LRRC56, RAB15, VNN2, PBXIP1, PATL2, RFXAP, PLXDC1, CTH, VIPR1, EPHB6, SHISAL2A, TAGLN3, SLC46A3, ZNF831, SOX5, ELAPOR1, RYR1, MICALL2, KLHL29, SLC7A11, F2R, FGFR1, ITGAL, YES1, SLC9A9, SOCS2, LIPG, SOX2, AOAH, CUBN, ROGDI, BASP1, KLHL22, PYHIN1, TCF7, EEIG1, TRIB3, FAM117A, LHFPL6, TNFRSF21, TRAF3IP2, MEAK7, SIGIRR, CD84, GAB2, CALD1, FRAT1, CPNE2, ATP1B1, GIMAP4, TSKU, MAP2K6, TREM1, NEURL3, EVI2A, LPAR3, SLAMF6, LYST, MET, MYO3B, HYKK, EDA2R, ALDH1L2, GLDC, PELI2, GPT2, MRC2, SGPP2, DCHS1, NECTIN1, ANTXR2, CD27, CXCR4, IFIT2, GPR101, IL1R2, ANKRD33B, AFF2, PPID, EPAS1, NCF4, ATP8A2, MDFIC, GAREM1, EVI2B, RGS16, POU2AF1, ARHGEF10, TMPRSS6, RGMB, SCML1, KLHL4, NAMPT, TJP3, GSAP, SLC16A2, SMAD7, SLC2A4RG, CALCOCO1, RAB37, GZMH, ARHGAP31, CTHRC1, P2RX1, BCAT1, USP12, C3orf52, KIF1A, STK38, SKIL, BCL2A1, RARA, ABTB3, THBS1, PPP3CA, KCNN3, GSDME, GIMAP8, CDKN2C, TXNDC11, ATP12A, PLCD1, PSPH, CEP68, RHEBL1, CD52, IL6, S1PR4, MFGE8, B4GALT4, TET1, ANKRD22, THBS4, DLL1, KIF19, SELL, TC2N, ZNF282, TMSB4X, TNFSF14, TTYH2, CALHM2, NCKAP1, MAK, SMIM10L2A, LMO7, ORAI2, DUSP6, S100A2, ZBTB32, TESMIN, ITGA4, CDC42BPB, LENG9, DISP1, UBQLN2, ASNS, GIPC3, GLT1D1, NR1D1, NIPAL4, MMP11, TRIM2, KCNQ1, SLC1A4, SERP2, MYO1B, CD40LG, KLF2, GPA33, SEC61A2, CFP, ARHGEF11, IL26, SAMD3, ARL11, EBF4, PRR5L, DHRS2, HHAT, GPRIN3, PLAC1, IFIT3, AZIN2, TNFRSF10B, ZNF75D, SCARF1, DAPK1, GPR174, KLF3, POU2F2, PTK2, CMA1, CD96, COL6A1, KL, GYS2, SMARCD3, INSC, LYN, SYNE3, STX1A, KLF7, VSIG1, SELPLG, SPON1, LYPD3, ANO9, FAR2, STMN3, CCR4, TASL, SLC2A4, G0S2, LTA, DNAJC6, CD80, GRB10, CHAC1, HYI, MYO1F, YPEL1, CHST12, ARSA, CTDSPL, CYP4F22, CMSS1, INHBE, SLC26A4, ATM, FXYD7, SIRT1, UBE2E2, NUCB2, POLR3G, CSGALNACT1, REG4, PTP4A3, SCNN1D, CCL5, SAMD4A, TCEA3, PITPNM2, GLCCI1, SLAMF1, MB21D2, HDC, MAST4, SAMD9L, KIF2A, ASB2, GCNT1, SLAMF7, MCOLN2, LIMS2, IFNK, TUBE1, SGIP1, PERP, RIN3, CYSLTR1, GATM, TMT1A, FAM171A1, TNFRSF9, RTP4, CTSF, NTRK3, ZBED2, GPAT3, SYNE1, GIMAP7, KANK2, ODF1, FBP1, RASGRP2, NTRK2, BEST1, KATNAL2, FNDC10, MAF, JDP2, SNX20, TMEM140, ADAM19, PLEKHB1, CPVL, CD200R1, STON2, SCML4, LRRC8C, CARNS1, CBS, PIP5KL1, OTULINL, SLC27A1, ADAM8, DOCK3, GALNT6, C3AR1, PRKACB, SAMD13, EFCAB5, RALGPS2, IL17A, RNF144B, SELP, MYO7B, COL4A2, AFAP1L2, PLCL1, BCL2L1, IL17F, RASSF8, P2RY1, C5, PLAC8, E2F2, TRANK1, SYNE2, JMY, FYB1, CCDC6, ZNF460, GK, DMD, GIMAP6, PDE7B, NOS3, CTTN, ABCA4, IFNG, IFIT1, SLC6A9, SLC3A2, DDX60, HOPX, ICAM2, NMU, CATSPERB, CCND2, CD38, CERCAM, HUWE1, XYLT1, SPAG1, SULT1B1, SPRED1, RPP30, FCER2, STAMBPL1, PRDM8
Column: mmc5.xlsx-Sub_Th17_vs_Th17_5d-Unnamed_7
Caption: more than 800 genes were affected at 5 days (Figure 2B; Tables S3 and **S4**)  Table S4. Genes differentially modulated in inflammatory Th17 vs regulatory Th17 at 5 days, related to Figure 2

Paper: PMC8138776
